Paper: PMC11575092
Gene lists read by software from the paper's tables and supplementary files (Rummagene). Names were converted to human gene symbols, whatever the organism studied; row order is not kept.

Column: medscimonit-30-e945273.nxml-Table_2-Analyte
Genes (8): IL4, IL22, IL26, TNF, IL17F, IL6R, IL17A, LIF
